Paper: PMC11405801
Source: Rummagene, which extracts columns of genes from supplementary tables. Genes are given as human symbols even where the study used another organism, and not in the table's order.

Column: mmc1.xlsx-Table_S2-Unnamed_1
Genes (65): LAMB2 MBL2 FGA MRC1 PRG2 HBD MRC2 PTGDS APOA1 PAPPA TAGLN VWF MMP2 ACTB ERAP2 ALB CES1 PEPD PRDX6 PAPPA2 APOA2 OMD QSOX1 PCYOX1 COMP PSG2 FAP DDT LCN2 A2M MASP2 NRP1 COLEC10 SPARC NOTUM LALBA IGFBP5 HEXB HBB ENO1 INHBE PI16 LYZ NEO1 CST6 CD93 MST1 APOC3 PLA2G7 JCHAIN ISM2 PSMA4 BASP1 FN1 C1RL TMSB4X MMP9 PNP HBA1 COL5A1 CA1 FLT1 APOM SPP2 NOTCH3

Column: mmc1.xlsx-Table_S3-Unnamed_1
Genes (66): F10 HSP90AA1 PSG4 GPX3 PCSK9 ARHGDIB TFRC S100A9 AGT PLXNB2 S100A11 GPNMB SERPINA4 FBLN1 S100A8 CRP SERPINA3 A1BG C1orf56 SERPINA7 PGAM1 XPNPEP2 SERPIND1 PLG SHBG SERPINF1 YWHAE HEG1 TF GPLD1 PVR LDHB C4BPA B3GNT2 CTSB SERPINC1 F13B VIM SERPINA6 SERPINA5 APCS PSAP LBP DDR1 TUBA1C ANGPTL3 GSTP1 B4GALT1 S100A12 DBH PSG11 ANXA3 DSP CAP1 C4BPB PON1 F7 LRG1 PROZ ANXA1 PGD SLC3A2 ICAM2 FAM20C GPI IGFALS

Column: mmc1.xlsx-Table_S4-Unnamed_1; mmc1.xlsx-Table_S5-Unnamed_1
Genes (37): NOTCH3 SERPINA4 VWF C4BPA A1BG AGT IGFALS LALBA GPLD1 ENO1 APCS QSOX1 HBD LRG1 SERPINA6 SERPIND1 CAP1 SHBG PVR PAPPA FLT1 JCHAIN LCN2 APOM ANXA3 SERPINF1 PON1 A2M FBLN1 COMP HEXB PRG2 APOA2 FN1 APOA1 MBL2 F10
